Source: Rummagene, which extracts columns of genes from supplementary tables. Genes are given as human symbols even where the study used another organism, and not in the table's order.

Genes (78): HIF1A DKK2 NOTCH1 CERS2 MET ZYX BMPR2 BTG2 PPM1D MYB HMGA1 CARD10 CCNE1 BRCA1 VEGFA CDC25A TLR4 SMAD4 MYC CDK4 ETS1 IRAK1 TRAF6 ELAVL1 BNIP2 RUNX1 CAPRIN1 PTEN FOXO3 E2F3 NFIB NUMB TLR2 SOX5 JAG1 NFKB1 CXCR4 HNF4A RECK STAT3 SOD2 RASGRP1 CCND1 MAP3K5 ARL2 NOTCH2 TPM1 CDK6 DUSP2 CCNE2 KIT APP EGFR FGFR1 TMED7 HMGA2 CDKN1A TIMP3 CDKN1B PDCD4 BCL2 MMP1 TGFBR2 ESR1 CCND3 CDKN1C MYCN FOS TRPS1 LIMK1 APAF1 E2F1 STAT1 STAT5A CHUK PTGS2 SIRT1 CD40LG
Column: kepi-13-02-1155012.nxml--Target_mRNAs
Caption: relevant information about their function and methods used for target validation is provided in **Table 3**  In silico putative mRNA targets for placental miRNAs under study. For each miRNA, the mRNA targets (n = 15), description, function and the experimentally validated methods are indicatedCCNE1BCL2ARL2HMGA1CDK6CCND1CCND3CHUKRECKCAPRIN1PPM1DHMGA2FGFR1ZYXVEGFATGFBR2E2F1CDKN1ASTAT3LIMK1DUSP2BMPR2APPRUNX1MAP3K5HIF1ABNIP2PTENKITBTG2PDCD4NFIBCDC25ARASGRP1JAG1APAF1TIMP3SOX5TPM1CCNE2E2F3CDK4NOTCH1NOTCH2MYCMYBSIRT1HNF4AMETMYCNIRAK1PTGS2STAT1NFKB1CXCR4SMAD4BRCA1EGFRTLR2TRAF6TLR4CD40LGCARD10NUMBELAVL1CDKN1BFOSTRPS1ETS1SOD2MMP1STAT5AFOXO3CDKN1CESR1TMED7CERS2DKK2

Paper: PMC5873362
